Paper: PMC12355495
Gene lists read by software from the paper's tables and supplementary files (Rummagene). Names were converted to human gene symbols, whatever the organism studied; row order is not kept.

Column: mmc1.docx-0-Table_S1_List_of_gene_abbreviations_and_full_names
Genes (54): ATP2B2, PLN, ACACA, CKMT2, PRKAG3, PPP2R3B, TKT, SCD, ATP2A1, POPDC1, POPDC2, CACNA1S, PGAM2, FASN, CRHR1, CPT1A, LIPE, CKM, GYS1, PFKM, FBP2, PFKFB4, PGK1, CKB, PDE4C, ADCYAP1R1, LEP, GAPDH, PGAM1, ATP2A2, ATP1B4, POPDC3, PCK2, CIDEA, ATP1A2, GAMT, PDE3B, TPI1, FBP1, NOS3, TIAM1, MAOA, CALM3, ENO3, CAMK2B, ATP1B1, ADCY2, PPP2R3A, IDH1, CPT1B, NOS1, ATP2B4, CAMK2A, PKM
